Source: Rummagene, which extracts columns of genes from supplementary tables. Genes are given as human symbols even where the study used another organism, and not in the table's order.

Genes (10): AR, ESR1, IL6, MAP2K1, MAPK1, MAPK3, MDM2, MMP9, PTGS2, TP53
Column: 12906_2024_Article_4642.nxml-Table_8-Protein_Target

Genes (163): ACE, ACHE, ACP1, ACVRL1, ADAM17, ADH1A, ADH1B, ADORA3, ADRA2B, AGTR1, AGTR2, AKR1B10, AKR1C3, APP, AR, ATP12A, BACE1, BCHE, BRD4, CA1, CA12, CA2, CA4, CA9, CACNA1C, CCR2, CCR9, CDC25A, CDC25B, CDC42BPA, CDK1, CDK2, CDK9, CES1, CHEK1, CHRM2, CMA1, CNR1, CNR2, CREBBP, CRYAB, CYP17A1, CYP19A1, CYP26A1, CYP26B1, CYP2C19, CYP3A4, CYP51A1, DHCR24, DHCR7, DPP4, DRD2, EDNRA, EPHX2, ERN1, ESR1, ESR2, F10, F2, FAAH, FABP1, FABP2, FABP3, FABP4, FABP5, FDFT1, FFAR1, FFAR4, G6PD, GLUL, GRIN1, GRIN2B, GRM2, HMGCR, HNF4A, HSD11B1, HSD11B2, HTR2B, IL6, IMPDH2, ITGB3, JAK1, JAK2, MAP2K1, MAPK1, MAPK14, MAPK3, MCL1, MDM2, MKNK2, MMP9, NOS2, NR1H2, NR1H3, NR1H4, NR1I3, NR3C1, NR3C2, OPRM1, PDCD4, PDE10A, PDE4D, PGR, PIN1, PLA2G1B, PLA2G4A, POLA1, POLB, PPARA, PPARD, PPARG, PREP, PRKCA, PRKCD, PRKCE, PTGDR, PTGER1, PTGER2, PTGER3, PTGER4, PTGES, PTGES2, PTGFR, PTGS1, PTGS2, PTPN1, PTPN11, PTPN2, PTPN6, PTPRF, PYGL, RARA, RARB, RARG, RBP4, ROCK1, ROCK2, RORA, RORC, RXRA, RXRB, RXRG, SERPINA6, SHBG, SHH, SLC16A1, SLC22A12, SLC5A1, SLC6A4, SLCO1B1, SNCA, SQLE, SRD5A2, SREBF2, STS, TBXA2R, TOP2A, TP53, TRPM8, TTL, UGT2B7, VDR, WEE1
Column: 12906_2024_4642_MOESM5_ESM.xlsx-geneInfo_1-Additional_File_5_Common_targets_of_A_pluriseta_and_prostate_cancer_disease

Paper: PMC11416023
